Paper: PMC2651848
Gene lists read by software from the paper's tables and supplementary files (Rummagene). Names were converted to human gene symbols, whatever the organism studied; row order is not kept.

Column: 1471-2474-10-27.nxml--Gene
Genes (14): SOX9 TNC SIX1 COL2A1 COL3A1 COL1A2 SPP1 OMD COL10A1 SCX TTN RUNX2 COMP DCN
